Paper: PMC11271458 (part 2 of 3)
Source: Rummagene, which extracts columns of genes from supplementary tables. Genes are given as human symbols even where the study used another organism, and not in the table's order.

Column: 41467_2024_50076_MOESM8_ESM.xlsx-Figure_5g-Unnamed_9
Genes (1347): A2M, ABCB6, ABCC1, ABCF2, ABI1, ACAA1, ACAA2, ACADVL, ACAT1, ACKR4, ACLY, ACO2, ACOT13, ACOT9, ACP2, ACSL1, ACSL3, ACSL4, ACTB, ACTC1, ACTN1, ACTN2, ACTN4, ACTR1A, ACTR2, ACTR3, ACVR1, ADAM10, ADAM9, ADGRE5, ADPGK, AGFG1, AGPS, AHCYL1, AHNAK, AHNAK2, AHSG, AIFM1, AK2, AK3, AKAP12, AKR1B1, AKR1C1, AKR1C3, ALB, ALCAM, ALDH18A1, ALDH1B1, ALDH1L2, ALDH2, ALDH3A2, ALDH7A1, ALDH9A1, ALDOA, ALDOC, ANKFY1, ANKRD13A, ANO6, ANPEP, ANTXR1, ANTXR2, ANXA1, ANXA11, ANXA2, ANXA4, ANXA5, ANXA6, ANXA7, AP1B1, AP1G1, AP1M1, AP1S1, AP1S2, AP2A1, AP2A2, AP2B1, AP2M1, AP2S1, AP3B1, APLP2, APMAP, APOB, APOE, APP, APPL2, ARCN1, ARF3, ARF4, ARF5, ARF6, ARFGAP1, ARG1, ARHGAP1, ARHGDIA, ARL1, ARL6IP1, ARL6IP5, ARL8A, ARL8B, ARMCX3, ARPC1B, ARPC2, ARPC3, ARPC4, ARPC5, ARSA, ARSB, ASAH1, ASPH, ATAD3A, ATAD3B, ATG9A, ATL3, ATP11C, ATP13A1, ATP13A3, ATP1A1, ATP1B1, ATP1B3, ATP2A2, ATP2B1, ATP2B4, ATP2C1, ATP5F1A, ATP5F1B, ATP5F1C, ATP5F1E, ATP5IF1, ATP5MG, ATP5MK, ATP5PB, ATP5PD, ATP5PO, ATP6AP1, ATP6V0A1, ATP6V0A2, ATP6V0D1, ATP6V1A, ATP6V1B2, ATP6V1C1, ATP6V1D, ATP6V1E1, ATP6V1H, ATP9A, ATRAID, AXL, B4GALT1, BAG2, BASP1, BAX, BCAP29, BCAP31, BCAR1, BCAR3, BLMH, BLOC1S1, BPNT2, BRI3, BSG, BST1, BZW1, C1QBP, C4A, CALD1, CALM3, CALR, CALU, CAMK2D, CAND1, CANX, CAP1, CAPG, CAPN2, CAPNS1, CAPRIN1, CAPZA1, CAPZA2, CAPZB, CASK, CASP14, CAT, CAV1, CAVIN1, CAVIN3, CCN1, CCN2, CCNY, CCNYL1, CCT2, CCT3, CCT4, CCT5, CCT6A, CCT7, CCT8, CD109, CD151, CD248, CD276, CD302, CD44, CD46, CD47, CD59, CD63, CD81, CD82, CD9, CD99, CDC37, CDC42, CDC42BPB, CDC42EP1, CDC42EP3, CDC50A, CDCP1, CDH11, CDH2, CEMIP, CEPT1, CFL1, CFL2, CHCHD3, CHMP6, CISD2, CKAP4, CLCN3, CLCN7, CLDN11, CLIC1, CLIC4, CLINT1, CLMP, CLN5, CLPTM1, CLPTM1L, CLTA, CLTB, CLTC, CNN1, CNN2, CNN3, CNP, CNPY2, COL12A1, COL1A1, COL1A2, COL2A1, COL3A1, COL5A1, COL6A1, COL6A2, COL6A3, COL8A1, COLEC12, COLGALT1, COMT, COPA, COPB1, COPB2, COPE, COPG1, CORO1B, CORO1C, COTL1, COX4I1, COX6C, COXFA4, CPD, CPOX, CPQ, CPT1A, CRIM1, CRIP2, CRTAP, CRYAB, CS, CSNK1A1, CSPG4, CSRP1, CSTA, CTBS, CTNNA1, CTNNA2, CTNNB1, CTNND1, CTNS, CTSA, CTSB, CTSC, CTSD, CTSK, CTSL, CTSZ, CTTN, CYB5R1, CYB5R3, CYCS, CYFIP1, CYP51A1, CYRIB, DAB2, DAG1, DBI, DBN1, DCBLD2, DCD, DCN, DCTN2, DCTN3, DDAH1, DDAH2, DDOST, DDR2, DDX1, DDX3X, DDX3Y, DDX5, DECR1, DHCR7, DLD, DLG1, DLST, DNAJA1, DNAJA2, DNAJB11, DNAJC13, DNAJC5, DNASE2, DPM1, DPP4, DPP7, DPYSL2, DSG1, DSP, DSTN, DYNC1H1, ECE1, ECH1, ECHS1, EEA1, EEF1A1, EEF1B2, EEF1G, EEF2, EGFR, EHD1, EHD2, EHD4, EIF3A, EIF3CL, EIF3E, EIF3H, EIF3I, EIF3L, EIF4A1, EIF4A2, EIF4G1, EIF4G2, EIF4H, EIF5A, EIF6, ELAPOR2, EMC1, EMD, ENG, ENO1, ENPP1, ENPP4, EPB41L1, EPB41L2, EPB41L3, EPDR1, EPHA2, EPHX1, EPN1, EPS15L1, ERBIN, ERGIC1, ERLIN1, ERLIN2, ERO1A, ERP29, ERP44, ESYT1, ESYT2, ETFA, ETFB, ETHE1, EZR, F3, FAF2, FAM114A1, FAM162A, FAM177A1, FAM3C, FAP, FARP1, FAS, FASN, FAT1, FAU, FCGRT, FERMT2, FGF2, FH, FHL1, FHL2, FIP1L1, FIS1, FKBP10, FKBP7, FKBP9, FLG, FLG2, FLNA, FLNB, FLNC, FLOT1, FLOT2, FLRT2, FN1, FSCN1, FSTL1, FTH1, FTL, FUCA2, FUS, FYCO1, G3BP1, GAA, GABARAPL2, GALNS, GALNT2, GALNT5, GANAB, GAPDH, GARS1, GAS6, GBA1, GBE1, GCN1, GDI2, GET3, GGH, GIPC1, GJA1, GLA, GLB1, GLG1, GLIPR2, GLMP, GLS, GLUD1, GM2A, GNA11, GNA13, GNAI2, GNAI3, GNAQ, GNAS, GNB1, GNB2, GNB4, GNG12, GNS, GOLGA1, GOLGA2, GOLIM4, GOLT1B, GOSR2, GOT2, GPC1, GPD2, GPI, GPNMB, GPR176, GPX8, GREM1, GRN, GRPEL1, GSN, GSTK1, GSTO1, GSTP1, GUSB, H1-4, H1-5, H2AC20, H2BC18, HACD3, HACL2, HADH, HADHA, HADHB, HAS2, HDLBP, HEXA, HEXB, HFE, HGS, HGSNAT, HIBADH, HIP1, HK1, HLA-A, HLA-B, HLA-C, HLA-G, HM13, HMGCL, HMOX1, HNRNPA1, HNRNPA2B1, HNRNPD, HNRNPH1, HNRNPK, HOMER1, HOMER3, HPCAL1, HPX, HRAS, HRNR, HSD17B10, HSD17B12, HSD17B4, HSDL2, HSP90AA1, HSP90AB1, HSP90B1, HSPA1B, HSPA4, HSPA5, HSPA8, HSPA9, HSPB1, HSPD1, HSPE1, HYOU1, IARS2, ICAM1, IDH2, IDH3A, IDUA, IFI30, IGF2R, IGFBP3, IGFBP7, IKBIP, IL13RA2, IL6ST, ILF2, ILK, IMMT, INF2, IPO5, IPO7, IQGAP1, IQGAP3, ITFG1, ITGA1, ITGA11, ITGA2, ITGA3, ITGA4, ITGA5, ITGA6, ITGA7, ITGAV, ITGB1, ITGB3, ITGB5, ITIH3, ITM2B, IVD, JAK1, JAM2, JAM3, JUP, KANK2, KCNK2, KCTD12, KDELR1, KDELR3, KHDRBS1, KIRREL1, KPNA4, KPNA6, KPNB1, KRAS, KTN1, LAMC1, LAMP1, LAMP2, LAMTOR1, LAMTOR2, LAP3, LAPTM4A, LASP1, LDHA, LDHB, LETM1, LGALS1, LGALS3, LGMN, LIMA1, LIMS1, LIN7C, LIPA, LMAN1, LMAN2, LMF2, LMNA, LMO7, LNPEP, LNPK, LOC102724023, LONP1, LOX, LOXL2, LPXN, LRBA, LRP1, LRP10, LRPAP1, LRPPRC, LRRC15, LRRC32, LRRC59, LRRC8A, LRRN4CL, LSS, LTF, LUM, LYZ, M6PR, MAN1B1, MAN2A1, MAN2B1, MAN2B2, MANF, MAP1B, MAP1LC3B, MAP4, MAP4K4, MAPK1, MAPRE1, MARCKS, MAVS, MBOAT7, MCOLN1, MCU, MDH1, MDH2, MEAK7, MESD, MET, MFGE8, MFSD1, MGAT1, MGLL, MGST1, MGST3, MICOS13, MLEC, MME, MMP14, MMP2, MOB1B, MOGS, MOXD1, MPC2, MPDU1, MPZL1, MRAS, MRC2, MRPS33, MSN, MT-CO2, MT1E, MT2A, MTCH1, MTCH2, MVP, MXRA8, MYADM, MYDGF, MYH11, MYH9, MYL12B, MYL6, MYL9, MYLK, MYO1B, MYO1C, MYO1D, MYOF, NAALADL2, NAGA, NAGK, NAGLU, NAP1L1, NAPA, NAPG, NCALD, NCEH1, NCKAP1, NCLN, NCS1, NCSTN, NDUFA11, NDUFA9, NDUFB10, NDUFB3, NDUFS1, NDUFS2, NDUFS3, NDUFV1, NECTIN2, NECTIN3, NEK7, NEO1, NEU1, NFASC, NHERF1, NHERF2, NIBAN1, NIBAN2, NIPSNAP3A, NME1, NME2, NNMT, NNT, NOMO2, NONO, NOTCH2, NPC1, NPC2, NPM1, NPR3, NPTN, NQO1, NR3C1, NRAS, NRP1, NSDHL, NSF, NT5E, NUCB1, NUCB2, NUCLEOLIN, OAT, OCIAD1, OGDH, OPA1, OSTM1, OXCT1, P3H1, P3H3, P4HA1, P4HA2, P4HB, PABPC1, PABPC4, PALM2AKAP2, PAM, PARVA, PCBP1, PCBP2, PCK2, PCMT1, PCYOX1, PCYT1A, PDCD1LG2, PDCD6IP, PDGFRA, PDGFRB, PDHA1, PDHB, PDIA3, PDIA4, PDIA6, PDLIM1, PDLIM7, PEBP1, PEX11B, PFN1, PGAM1, PGD, PGK1, PGRMC1, PGRMC2, PHB1, PHB2, PHGDH, PHLDA3, PI4K2A, PI4KA, PICALM, PIEZO1, PIGS, PIP, PIP4P1, PIP4P2, PIP5K1C, PITRM1, PKM, PLA2G15, PLBD2, PLCD1, PLD3, PLEC, PLIN3, PLOD1, PLOD2, PLOD3, PLPP1, PLPP3, PLS3, PLSCR1, PLSCR3, PLXNA1, PLXNB2, PLXND1, PMPCA, PODXL, POFUT2, POGLUT3, PON2, PPFIBP1, PPIA, PPIB, PPIC, PPIF, PPP1CA, PPP1R12A, PPP1R18, PPP2R1A, PPT1, PRAF2, PRCP, PRDX1, PRDX2, PRDX3, PRDX4, PRDX5, PRDX6, PRKACA, PRKAR1A, PRKAR2A, PRKCA, PRKCSH, PRKDC, PRNP, PRPS1, PRRC1, PSAP, PSMA1, PSMA2, PSMA6, PSMA7, PSMB1, PSMB3, PSMB5, PSMC1, PSMC4, PSMD11, PSMD2, PSMD3, PSMD6, PSMD7, PSMD8, PSME1, PSME2, PTBP1, PTGIS, PTGS1, PTK7, PTP4A1, PTRH2, PTTG1IP, PVR, QPRT, RAB10, RAB11A, RAB11B, RAB11FIP5, RAB12, RAB13, RAB14, RAB18, RAB1A, RAB1B, RAB21, RAB22A, RAB23, RAB27A, RAB2A, RAB31, RAB32, RAB34, RAB35, RAB3B, RAB4A, RAB4B, RAB5A, RAB5B, RAB5C, RAB6A, RAB6D, RAB7A, RAB8A, RAB8B, RAB9A, RAC1, RAC2, RACK1, RAD23B, RALA, RALB, RAN, RAP1A, RAP1B, RAP2B, RAP2C, RCN1, RCN2, RCN3, RDH14, RDX, RECK, REEP5, RER1, RFTN1, RHOA, RHOC, RHOG, RNASET2, RND3, RNF13, RNF167, RNH1, ROCK2, RP2, RPL10, RPL10A, RPL11, RPL12, RPL13, RPL13A, RPL14, RPL15, RPL17, RPL18, RPL18A, RPL19, RPL21, RPL22, RPL23, RPL23A, RPL24, RPL26, RPL27, RPL27A, RPL28, RPL29, RPL3, RPL30, RPL31, RPL32, RPL34, RPL35, RPL35A, RPL36, RPL36AL, RPL37, RPL37A, RPL38, RPL4, RPL5, RPL6, RPL7, RPL7A, RPL8, RPLP0, RPLP1, RPLP2, RPN1, RPN2, RPS10, RPS11, RPS12, RPS13, RPS14, RPS15, RPS16, RPS17, RPS18, RPS19, RPS2, RPS20, RPS21, RPS23, RPS24, RPS25, RPS26, RPS27A, RPS28, RPS29, RPS3, RPS3A, RPS4X, RPS4Y1, RPS5, RPS6, RPS7, RPS8, RPS9, RPSA, RRAGC, RRAS, RRAS2, RRBP1, RSU1, RTCB, RTN4, RTRAF, RUFY2, RUVBL1, RUVBL2, S100A10, S100A11, S100A13, S100A16, S100A4, S100A6, S100A7, S100A8, S100A9, SACM1L, SAMM50, SAR1A, SAR1B, SBSN, SCAMP1, SCAMP2, SCAMP3, SCAMP4, SCARB2, SCCPDH, SCFD1, SCP2, SCPEP1, SDC2, SDCBP, SDF4, SDHA, SDHB, SEC11A, SEC22B, SEC23A, SEC23IP, SEC31A, SEC61A1, SEC61B, SEMA7A, SEPTIN11, SEPTIN2, SEPTIN7, SEPTIN9, SERBP1, SERINC1, SERINC3, SERPINB12, SERPINB3, SERPINB6, SERPINC1, SERPINE1, SERPINE2, SERPINH1, SET, SFPQ, SFT2D2, SFXN1, SFXN3, SGCB, SGCD, SGSH, SH3BGRL3, SH3BP4, SH3GLB1, SHMT2, SIAE, SIDT2, SIGMAR1, SIRPA, SLC12A2, SLC12A4, SLC12A9, SLC16A1, SLC16A3, SLC17A5, SLC1A4, SLC1A5, SLC20A2, SLC25A1, SLC25A11, SLC25A20, SLC25A24, SLC25A3, SLC25A4, SLC25A5, SLC25A6, SLC26A11, SLC2A1, SLC2A3, SLC30A1, SLC35B2, SLC35F6, SLC37A3, SLC38A12, SLC38A2, SLC39A14, SLC3A2, SLC44A1, SLC44A2, SLC48A1, SLC49A4, SLC4A4, SLC4A7, SLC5A3, SLC75A1, SLC7A1, SLC8A1, SLC9A7, SLC9A9, SMPD1, SMPDL3A, SNAP23, SNAP29, SND1, SNTB2, SNX17, SNX2, SNX27, SNX3, SNX4, SNX8, SNX9, SOAT1, SOD1, SOD2, SPARC, SPCS2, SPCS3, SPG21, SPNS1, SPPL2A, SPRYD7, SPTAN1, SPTBN1, SQOR, SRC, SRP54, SRP68, SRP72, SRP9, SSBP1, SSR1, SSR4, STAM, STAM2, STARD3NL, STAT1, STEAP3, STING1, STK11IP, STMN1, STOM, STOML2, STT3A, STT3B, STX12, STX16, STX4, STX6, STX7, STX8, STXBP1, STXBP3, SUCLA2, SUCLG1, SUCLG2, SURF4, SYNCRIP, SYNPO2, SYPL1, TAGLN, TAGLN2, TBC1D23, TCIRG1, TCP1, TECR, TFRC, TGFBI, TGFBR2, TGM3, TGOLN2, THBS1, THY1, TIMM44, TIMM50, TIMP1, TIMP3, TKT, TLN1, TLN2, TM9SF2, TM9SF3, TM9SF4, TMBIM6, TMED1, TMED10, TMED2, TMED4, TMED7, TMED9, TMEM106B, TMEM109, TMEM119, TMEM165, TMEM175, TMEM181, TMEM192, TMEM33, TMEM43, TMEM47, TMEM59, TMEM87A, TMEM87B, TMOD3, TMX1, TMX3, TNPO1, TNS1, TOLLIP, TOM1, TOMM40, TOMM7, TOMM70, TOR1AIP2, TPBG, TPD52L2, TPI1, TPM1, TPM2, TPM3, TPM4, TPP1, TPP2, TPRG1L, TPT1, TRAM1, TRAM2, TRAP1, TRIM21, TRPM4, TRPV2, TSG101, TSLIG3A, TSPAN3, TSPAN4, TSPAN6, TSPO, TTYH3, TUBA1A, TUBA1B, TUBA1C, TUBB, TUBB2A, TUBB3, TUBB4B, TUBB6, TUFM, TXN, TXNDC5, TXNRD1, UBA1, UBE2N, UBQLN1, UCHL1, UGDH, UGGT1, UGP2, UQCR10, UQCRB, UQCRC1, UQCRC2, UQCRFS1, USO1, UTRN, VAMP2, VAMP3, VAMP5, VAMP7, VAPA, VAPB, VASN, VAT1, VCL, VCP, VDAC1, VDAC2, VDAC3, VIM, VKORC1, VKORC1L1, VMP1, VPS16, VPS26A, VPS29, VPS35, VPS45, VSIR, VTI1A, VTI1B, VTN, WARS1, WDFY1, WDR1, XPO1, XRCC5, XRCC6, YBX1, YES1, YIF1A, YWHAB, YWHAE, YWHAG, YWHAH, YWHAQ, YWHAZ, ZDHHC20, ZFYVE21, ZG16B, ZMPSTE24, ZYX

Column: 41467_2024_50076_MOESM8_ESM.xlsx-Figure_5h-Unnamed_9
Genes (1804): A2M, AARS1, ABCD3, ABCE1, ABCF1, ABCF2, ABHD10, ABHD12, ABHD14B, ACAA1, ACAA2, ACAD9, ACADM, ACADSB, ACADVL, ACAT1, ACAT2, ACBD3, ACLY, ACO1, ACO2, ACOT2, ACOT7, ACOT9, ACOX1, ACOX3, ACP2, ACSL3, ACSL4, ACTA2, ACTB, ACTC1, ACTN1, ACTN4, ACTR10, ACTR1A, ACTR1B, ACTR2, ACTR3, ADAM9, ADD1, ADGRE5, ADH5, ADK, ADPGK, ADRM1, ADSL, ADSS2, AGFG1, AGK, AGPS, AHCY, AHCYL1, AHNAK, AHNAK2, AHSA1, AIFM1, AIMP1, AIMP2, AIP, AK1, AK2, AK3, AK4, AK5, AKAP12, AKR1A1, AKR1B1, AKR1B15, AKR1C1, AKR1C2, AKR1C3, AKR1D1, AKR7A2, AKT1, ALCAM, ALDH18A1, ALDH1B1, ALDH1L2, ALDH2, ALDH3A2, ALDH7A1, ALDH9A1, ALDOA, ALDOC, ALG1, ALG5, AMPD2, ANK2, ANKFY1, ANO10, ANO6, ANP32A, ANP32B, ANP32E, ANPEP, ANXA1, ANXA11, ANXA2, ANXA4, ANXA5, ANXA6, ANXA7, AP1B1, AP1G1, AP1M1, AP2A1, AP2A2, AP2B1, AP2M1, AP2S1, AP3B1, AP3D1, AP3M1, APBB1IP, APEH, APEX1, API5, APLP2, APMAP, APPL2, APRT, ARCN1, ARF1, ARF4, ARF5, ARF6, ARFGAP1, ARFGAP3, ARHGAP1, ARHGAP17, ARHGAP18, ARHGDIA, ARHGEF2, ARL1, ARL3, ARL6IP1, ARL6IP5, ARL8A, ARL8B, ARMC10, ARMCX3, ARPC1A, ARPC1B, ARPC2, ARPC3, ARPC4, ARPC5, ARPC5L, ARSA, ARSB, ASAH1, ASAP1, ASCC3, ASL, ASNS, ASPH, ASS1, ATAD3A, ATAD3B, ATG3, ATIC, ATL1, ATL3, ATP13A1, ATP1A1, ATP1B1, ATP1B3, ATP2A2, ATP2B1, ATP2B4, ATP5F1A, ATP5F1B, ATP5F1C, ATP5F1E, ATP5IF1, ATP5MF, ATP5MG, ATP5PB, ATP5PD, ATP5PO, ATP6AP1, ATP6V0C, ATP6V1A, ATP6V1B2, ATP6V1C1, ATP6V1D, ATP6V1E1, ATP6V1H, ATXN10, ATXN2L, B4GALT1, BAG2, BAG3, BAG6, BASP1, BCAP29, BCAP31, BCCIP, BLVRA, BLVRB, BPNT1, BPNT2, BSG, BTF3, BUB3, BZW1, BZW2, C11orf68, C1QBP, C1orf198, C4A, CAB39, CACYBP, CAD, CALD1, CALM3, CALR, CALU, CAMK2D, CAMK2G, CAND1, CANX, CAP1, CAP2, CAPG, CAPN1, CAPN2, CAPNS1, CAPRIN1, CAPZA1, CAPZA2, CAPZB, CARHSP1, CARM1, CARS1, CAST, CAT, CAV1, CAVIN1, CAVIN3, CBR1, CBR3, CBX3, CCDC22, CCDC47, CCN2, CCND1, CCT2, CCT3, CCT4, CCT5, CCT6A, CCT7, CCT8, CD109, CD151, CD248, CD276, CD44, CD47, CD63, CD81, CD9, CDC37, CDC42, CDIPT, CDK5RAP3, CDV3, CEMIP, CEP170, CFL1, CFL2, CHCHD3, CHID1, CHMP4B, CHMP5, CHORDC1, CIRBP, CISD2, CKAP4, CKAP5, CKB, CLIC1, CLIC4, CLIP1, CLIP2, CLMP, CLN5, CLPTM1, CLPTM1L, CLTA, CLTB, CLTC, CLTCL1, CMBL, CMPK1, CNBP, CNDP2, CNN1, CNN2, CNN3, CNOT12, CNP, CNPY2, CNPY4, COL12A1, COL1A1, COL1A2, COL3A1, COL5A1, COL6A1, COL6A2, COL6A3, COLGALT1, COMMD1, COMMD4, COMT, COPA, COPB1, COPB2, COPE, COPG1, COPG2, COPS2, COPS3, COPS4, COPS5, COPS6, COPZ1, CORO1B, CORO1C, COTL1, COX4I1, COX6C, COXFA4, CPNE1, CPNE3, CPOX, CPPED1, CPSF7, CPT1A, CRABP2, CRAT, CRIP2, CRK, CRKL, CRTAP, CRYAB, CRYZ, CS, CSDE1, CSE1L, CSK, CSNK1A1, CSNK2A1, CSNK2B, CSPG4, CSRP1, CSRP2, CSTB, CTBP1, CTHRC1, CTNNA1, CTNNB1, CTNNBL1, CTNND1, CTPS1, CTSA, CTSB, CTSD, CTSK, CTSL, CTSZ, CTTN, CUL2, CUL3, CUL4A, CUL4B, CYB5B, CYB5R1, CYB5R3, CYBC1, CYC1, CYCS, CYFIP1, CYFIP2, CYP51A1, DAB2, DAP3, DARS1, DAZAP1, DBN1, DBNL, DCN, DCPH1, DCTD, DCTN1, DCTN2, DCTN3, DCTN4, DDAH1, DDB1, DDOST, DDRGK1, DDT, DDX1, DDX17, DDX19B, DDX39A, DDX3X, DDX3Y, DDX5, DDX6, DECR1, DEGS1, DEK, DERL1, DFFA, DHCR24, DHCR7, DHRS7, DHX15, DHX9, DIAPH1, DLAT, DLD, DLST, DNAJA1, DNAJA2, DNAJB11, DNAJB4, DNAJC10, DNAJC13, DNAJC3, DNAJC7, DNASE2, DNM1L, DNM2, DNPEP, DOCK7, DPM1, DPP3, DPP4, DPP7, DPYSL2, DPYSL3, DRG1, DRG2, DSP, DST, DSTN, DUSP3, DUT, DYNC1H1, DYNC1I2, DYNC1LI1, DYNC1LI2, EARS2, ECE1, ECH1, ECHDC1, ECHS1, ECI2, ECPAS, EDC4, EDF1, EEA1, EEF1A1, EEF1B2, EEF1D, EEF1G, EEF2, EFL1, EGFR, EHD1, EHD2, EHD3, EHD4, EIF1AX, EIF2A, EIF2AK2, EIF2S1, EIF2S2, EIF2S3, EIF3A, EIF3B, EIF3CL, EIF3D, EIF3E, EIF3F, EIF3G, EIF3H, EIF3I, EIF3J, EIF3K, EIF3L, EIF3M, EIF4A1, EIF4A2, EIF4B, EIF4E, EIF4G1, EIF4G2, EIF4G3, EIF4H, EIF5, EIF5A, EIF6, ELMO2, ELMOD2, EMC1, EMC2, EMC4, EMC7, EMD, ENAH, ENDOD1, ENG, ENO1, ENO2, ENO3, ENPP1, EOGT, EPB41L2, EPB41L3, EPDR1, EPG5, EPHX1, EPN1, EPRS1, ERAP1, ERBIN, ERGIC1, ERLEC1, ERLIN1, ERLIN2, ERO1A, ERP29, ERP44, ESD, ESYT1, ESYT2, ETF1, ETFA, ETFB, ETFDH, ETHE1, EXOC2, EXOC4, EXOC5, EXOC7, EZR, FABP3, FAF2, FAHD2A, FAM114A1, FAM114A2, FAM120A, FAM3C, FAP, FARSA, FARSB, FASN, FAU, FBLIM1, FBN1, FDPS, FERMT2, FGF2, FH, FHL1, FHL2, FHL3, FIS1, FKBP10, FKBP11, FKBP14, FKBP1A, FKBP2, FKBP3, FKBP4, FKBP7, FKBP8, FKBP9, FLII, FLNA, FLNB, FLNC, FMN2, FN1, FN3KRP, FNDC3B, FRMD6, FSCN1, FSTL1, FTH1, FTL, FUBP1, FUBP3, FUS, G3BP1, G6PD, GALNT2, GANAB, GAPDH, GARS1, GART, GBA1, GBE1, GBF1, GBP1, GCLM, GCN1, GDI1, GDI2, GET3, GFAP, GFPT1, GFPT2, GGH, GIGYF2, GIPC1, GIT2, GLB1, GLG1, GLO1, GLOD4, GLRX3, GLS, GLUD1, GMPPA, GMPPB, GMPS, GNA11, GNA13, GNAI2, GNAQ, GNAS, GNB1, GNB2, GNL1, GNPDA1, GNS, GOLGA3, GOLGA4, GOLGB1, GOLIM4, GOLT1B, GORASP2, GOT1, GOT2, GPD2, GPI, GPNMB, GPS1, GPX1, GPX8, GRB2, GRHPR, GRN, GRPEL1, GSN, GSPT1, GSS, GSTK1, GSTM2, GSTM3, GSTM4, GSTO1, GSTP1, H1-4, H1-5, H2AC20, H2BC21, HACD2, HACD3, HACL2, HADH, HADHA, HADHB, HARS1, HBS1L, HDGF, HDGFL3, HDLBP, HEBP1, HECTD1, HERC4, HEXA, HEXB, HGS, HIBADH, HIBCH, HINT1, HK1, HLA-A, HLA-B, HM13, HMGA1, HMGB1, HMGCL, HMOX1, HMOX2, HNRNPA0, HNRNPA1, HNRNPA2B1, HNRNPA3, HNRNPD, HNRNPF, HNRNPH1, HNRNPH2, HNRNPK, HNRNPL, HNRNPM, HNRNPU, HNRNPUL1, HOOK3, HPCA, HPRT1, HSD17B10, HSD17B11, HSD17B12, HSD17B4, HSDL2, HSP90AA1, HSP90AB1, HSP90B1, HSPA13, HSPA1B, HSPA2, HSPA4, HSPA5, HSPA6, HSPA8, HSPA9, HSPB1, HSPB7, HSPD1, HSPE1, HSPH1, HTRA2, HUWE1, HYOU1, IARS1, IARS2, IDE, IDH1, IDH2, IDH3A, IFIT5, IGBP1, IGF2R, IGFBP3, IGFBP7, IKBIP, ILF2, ILF3, ILK, IMMT, IMPA1, IMPDH2, INF2, IPO5, IPO7, IPO9, IQGAP1, ISG15, ITGA1, ITGA11, ITGA2, ITGA3, ITGA5, ITGAV, ITGB1, ITGB5, ITIH3, ITPA, IVD, JAGN1, KANK2, KARS1, KCTD12, KDELR1, KDELR3, KHDRBS1, KHSRP, KIF1C, KIF5A, KIF5B, KLC1, KPNA1, KPNA2, KPNA3, KPNA4, KPNA6, KPNB1, KTN1, L3HYPDH, LAMB2, LAMC1, LAMP1, LAMP2, LAP3, LARS1, LASP1, LBR, LDHA, LDHB, LETM1, LGALS1, LGALS3, LIMA1, LIMS1, LIPA, LMAN1, LMAN2, LMCD1, LMF2, LMNA, LMNB1, LMO7, LMOD1, LNPEP, LNPK, LOC102724023, LONP1, LOX, LOXL2, LPP, LPXN, LRP1, LRPAP1, LRPPRC, LRRC15, LRRC47, LRRC59, LRRFIP1, LRRFIP2, LSS, LTA4H, MACF1, MAGED2, MAGT1, MAN1B1, MAN2A1, MAN2B1, MANF, MAP1A, MAP1B, MAP1LC3B, MAP1S, MAP2K1, MAP2K2, MAP2K3, MAP4, MAP4K4, MAP7D1, MAPK1, MAPK14, MAPK3, MAPRE1, MARCKS, MARS1, MAT2A, MAT2B, MAVS, MBOAT7, MCM2, MCM3, MCM4, MCM5, MCM6, MCM7, MCTS1, MCU, MDH1, MDH2, ME1, ME2, MEAK7, MESD, MFGE8, MGLL, MGST1, MGST3, MICAL1, MICOS13, MINPP1, MLEC, MMP14, MOGS, MOXD1, MPC2, MPDU1, MPRIP, MPST, MRC2, MRPL13, MRPS27, MSN, MT-CO1, MT-CO2, MT-ND4, MT1E, MT2A, MTAP, MTCH1, MTCH2, MTDH, MTHFD1, MTHFD1L, MVP, MX1, MXRA8, MYADM, MYDGF, MYG1, MYH10, MYH9, MYL12B, MYL6, MYL9, MYLK, MYO1B, MYO1C, MYO1D, MYO1E, MYOF, NAA15, NAA50, NACA, NAE1, NAGA, NAGK, NAGLU, NAMPT, NANS, NAP1L1, NAP1L4, NAPA, NAPG, NARS1, NASP, NAXE, NBAS, NCEH1, NCKAP1, NCLN, NCSTN, NDRG1, NDUFA10, NDUFA11, NDUFA6, NDUFA9, NDUFB10, NDUFB6, NDUFB9, NDUFS1, NDUFS2, NDUFS3, NDUFS5, NDUFV1, NECAP2, NEK7, NEK9, NIBAN1, NIBAN2, NIPSNAP3A, NLN, NME1, NME2, NMT1, NNMT, NNT, NOMO2, NONO, NOTCH2, NPC1, NPC2, NPEPPS, NPLOC4, NPM1, NPTN, NQO1, NR3C1, NRAS, NRBP1, NRDC, NRP1, NSDHL, NSF, NSFL1C, NSUN2, NT5C2, NT5E, NUBP2, NUCB1, NUCB2, NUCLEOLIN, NUDC, NUDT21, NUP54, NXN, OAT, OCIAD1, OGA, OGDH, OLA1, OPA1, OPTN, OSBP, OSBPL3, OSBPL8, OSTC, OSTF1, OTUB1, OXCT1, OXSR1, P3H1, P3H3, P4HA1, P4HA2, P4HB, PA2G4, PABPC1, PABPC4, PACS1, PACSIN2, PAFAH1B1, PAFAH1B2, PAICS, PAIP1, PAK2, PALLD, PALM2AKAP2, PAPSS2, PARK7, PARP4, PARVA, PBXIP1, PC, PCBP1, PCBP2, PCK2, PCMT1, PCNA, PCOLCE, PCYOX1, PDAP1, PDCD6, PDCD6IP, PDGFRB, PDHA1, PDHB, PDIA3, PDIA4, PDIA5, PDIA6, PDLIM1, PDLIM2, PDLIM4, PDLIM5, PDLIM7, PDXDC1, PDXK, PEBP1, PEPD, PEX14, PFDN2, PFDN6, PFKL, PFKM, PFKP, PFN1, PFN2, PGAM1, PGD, PGK1, PGLS, PGM1, PGM3, PGP, PGRMC1, PGRMC2, PHB1, PHB2, PHGDH, PHPT1, PI4K2A, PICALM, PIGS, PIGT, PIN1, PITPNA, PITPNB, PITRM1, PKM, PLA2G15, PLAA, PLBD2, PLCB3, PLCD1, PLD3, PLEC, PLEKHO2, PLIN2, PLIN3, PLOD1, PLOD2, PLOD3, PLPP1, PLPP3, PLS3, PLXNB2, PMM2, PMPCA, PMPCB, PNP, PNPLA6, PODXL, POFUT1, POFUT2, POGLUT3, PON2, POR, PPA1, PPA2, PPFIBP1, PPIA, PPIB, PPIC, PPIF, PPM1F, PPM1G, PPME1, PPP1CA, PPP1CB, PPP1R12A, PPP1R7, PPP2CB, PPP2R1A, PPP2R2A, PPP2R5D, PPP3CA, PPP5C, PPP6C, PRAF2, PRCP, PRDX1, PRDX2, PRDX3, PRDX4, PRDX5, PRDX6, PREB, PREP, PRKACA, PRKACB, PRKAG1, PRKAR1A, PRKAR2A, PRKCA, PRKCSH, PRKDC, PRKRA, PRMT1, PRMT5, PRPS1, PRPS2, PRPSAP1, PRRC1, PSAP, PSAT1, PSG5, PSMA1, PSMA2, PSMA3, PSMA4, PSMA5, PSMA6, PSMA7, PSMB1, PSMB3, PSMB4, PSMB5, PSMB6, PSMB7, PSMC1, PSMC2, PSMC3, PSMC4, PSMC5, PSMC6, PSMD1, PSMD11, PSMD12, PSMD13, PSMD14, PSMD2, PSMD3, PSMD4, PSMD5, PSMD6, PSMD7, PSMD8, PSME1, PSME2, PSME3, PTBP1, PTCD3, PTDSS1, PTGES2, PTGES3, PTGIS, PTGR1, PTGS1, PTK7, PTMS, PTP4A2, PTPA, PTPN1, PTPN11, PTTG1IP, PURA, PXDN, PXN, PYCR1, PYGB, PYGL, QARS1, QDPR, QNG1, QPRT, RAB10, RAB11B, RAB11FIP5, RAB12, RAB13, RAB14, RAB18, RAB1A, RAB1B, RAB21, RAB23, RAB2A, RAB31, RAB32, RAB34, RAB35, RAB39A, RAB3B, RAB3D, RAB3GAP1, RAB3GAP2, RAB5A, RAB5B, RAB5C, RAB6A, RAB6C, RAB7A, RAB8A, RAB8B, RAB9A, RABGAP1, RAC1, RAC2, RACK1, RAD23B, RAI14, RALA, RALB, RAN, RANBP1, RANBP6, RANGAP1, RAP1A, RAP1B, RAP1GDS1, RAPH1, RARS1, RASA1, RBM3, RCN1, RCN2, RCN3, RDH11, RDX, RECQL, REEP5, RELA, RER1, RETSAT, REXO2, RFTN1, RHEB, RHOA, RHOC, RHOG, RIC8A, RIPOR1, RMDN1, RND3, RNH1, RNPEP, RO60, ROCK2, RPL10, RPL10A, RPL11, RPL12, RPL13, RPL13A, RPL14, RPL15, RPL17, RPL18, RPL18A, RPL19, RPL21, RPL22, RPL23, RPL23A, RPL24, RPL26, RPL26L1, RPL27, RPL27A, RPL28, RPL29, RPL3, RPL30, RPL31, RPL32, RPL34, RPL35, RPL35A, RPL36, RPL36A, RPL36AL, RPL37, RPL37A, RPL38, RPL4, RPL5, RPL6, RPL7, RPL7A, RPL8, RPLP0, RPLP1, RPLP2, RPN1, RPN2, RPS10, RPS11, RPS12, RPS13, RPS14, RPS15, RPS15A, RPS16, RPS17, RPS18, RPS19, RPS2, RPS20, RPS21, RPS23, RPS24, RPS25, RPS26, RPS27, RPS27A, RPS28, RPS29, RPS3, RPS3A, RPS4X, RPS4Y1, RPS5, RPS6, RPS7, RPS8, RPS9, RPSA, RRAGC, RRAS, RRAS2, RRBP1, RRM1, RSU1, RTCA, RTCB, RTN3, RTN4, RTRAF, RUVBL1, RUVBL2, S100A10, S100A11, S100A13, S100A4, S100A6, S100A8, S100A9, SACM1L, SAE1, SAMD4B, SAR1A, SAR1B, SARS1, SART3, SBDS, SCAMP2, SCAMP4, SCARB2, SCCPDH, SCFD1, SCFD2, SCP2, SCRN1, SCYL1, SDCBP, SDF2, SDF4, SDHA, SDHB, SEC11A, SEC13, SEC22B, SEC23A, SEC23IP, SEC24A, SEC24B, SEC24C, SEC24D, SEC31A, SEC61A1, SEC61B, SEC62, SEC63, SEL1L, SELENOF, SEMA7A, SEPTIN10, SEPTIN11, SEPTIN2, SEPTIN7, SEPTIN8, SEPTIN9, SERBP1, SERPINB1, SERPINB2, SERPINB3, SERPINB4, SERPINB6, SERPINE1, SERPINE2, SERPINH1, SET, SETD7, SF1, SF3B3, SFPQ, SFXN1, SFXN3, SGCD, SGSH, SH2D4A, SH3BGRL, SH3BGRL3, SH3GL1, SH3GLB1, SHMT2, SIGMAR1, SKIC2, SKIC3, SKIC8, SKP1, SLC12A4, SLC16A3, SLC17A5, SLC1A5, SLC25A1, SLC25A11, SLC25A12, SLC25A13, SLC25A20, SLC25A24, SLC25A3, SLC25A5, SLC25A6, SLC27A1, SLC27A4, SLC30A7, SLC33A1, SLC35B2, SLC35F6, SLC38A2, SLC39A7, SLC3A2, SLC44A2, SLC75A1, SLC7A1, SLC9A7, SMAD2, SMS, SND1, SNRPA, SNRPB, SNX1, SNX17, SNX18, SNX2, SNX3, SNX6, SNX9, SOAT1, SOD1, SOD2, SPAG9, SPARC, SPATS2L, SPCS2, SPCS3, SPPL2A, SPR, SPTAN1, SPTBN1, SPTLC1, SQOR, SQSTM1, SRM, SRP14, SRP54, SRP68, SRP72, SRPRA, SRPRB, SRSF1, SRSF3, SRSF6, SSB, SSBP1, SSR1, SSR3, SSR4, ST13, STAM2, STAT1, STAT2, STAT3, STAT6, STAU1, STIM1, STING1, STIP1, STK10, STK24, STK39, STMN1, STMN2, STOM, STOML2, STRAP, STT3A, STT3B, STUB1, STX12, STX4, STX7, STXBP1, STXBP3, SUB1, SUCLA2, SUCLG1, SUCLG2, SUGT1, SUMF2, SUMO2, SUN2, SURF4, SWAP70, SYNCRIP, SYPL1, TAGLN, TAGLN2, TALDO1, TARDBP, TARS1, TBCA, TBCB, TBCD, TBL2, TCIRG1, TCP1, TECR, TES, TFG, TFRC, TGFB1I1, TGFBI, TGM2, TGOLN2, THBS1, THY1, TIA1, TIGAR, TIMM44, TIMM50, TIMP3, TIPRL, TKT, TLN1, TLN2, TM9SF1, TM9SF2, TM9SF3, TM9SF4, TMBIM6, TMCO1, TMED10, TMED2, TMED4, TMED5, TMED7, TMED9, TMEM109, TMEM119, TMEM14C, TMEM165, TMEM192, TMEM214, TMEM33, TMEM43, TMEM47, TMOD3, TMPO, TMTC3, TMX1, TMX2, TMX3, TMX4, TNC, TNPO1, TNPO2, TNS1, TOLLIP, TOMM40, TOMM70, TOR1A, TOR1AIP1, TOR1AIP2, TOR1B, TP53I3, TPD52L2, TPI1, TPM1, TPM2, TPM3, TPM4, TPP1, TPP2, TPT1, TRAM1, TRAM2, TRAP1, TRIM25, TRIM28, TRIO, TRIOBP, TRIP10, TRIP13, TRIP6, TRPV2, TSG101, TSLIG3A, TSN, TSNAX, TSPAN4, TSPO, TUBA1A, TUBA1B, TUBA1C, TUBAL3, TUBB, TUBB2A, TUBB3, TUBB4B, TUBB6, TUBB8, TUFM, TWF1, TWF2, TXLNA, TXN, TXNDC12, TXNDC5, TXNDC9, TXNL1, TXNRD1, U2AF1, U2AF2, UACA, UAP1, UBA1, UBA2, UBA3, UBA52, UBA6, UBAP2L, UBE2D3, UBE2I, UBE2K, UBE2L3, UBE2N, UBE2V2, UBE2Z, UBFD1, UBLCP1, UBQLN1, UBR4, UBXN1, UBXN4, UCHL1, UCHL5, UFD1, UFL1, UFM1, UGDH, UGGT1, UGP2, UNC45A, UPF1, UQCRB, UQCRC1, UQCRC2, UQCRFS1, UROD, USO1, USP14, USP15, USP5, USP7, USP9Y, UTRN, VAC14, VAMP3, VAMP7, VAPA, VAPB, VARS1, VASN, VASP, VAT1, VBP1, VCL, VCP, VDAC1, VDAC2, VDAC3, VIM, VKORC1, VKORC1L1, VMP1, VPS26A, VPS26C, VPS29, VPS35, VPS35L, VPS4A, VPS4B, VTA1, WARS1, WASF2, WASHC2C, WASHC4, WASHC5, WDFY1, WDR1, WFS1, XPNPEP1, XPO1, XPO7, XPOT, XRCC5, XRCC6, YARS1, YARS2, YBX1, YIPF5, YKT6, YTHDF1, YWHAB, YWHAE, YWHAG, YWHAH, YWHAQ, YWHAZ, ZC3H15, ZMPSTE24, ZW10, ZYX
